Paper: PMC4174407
Source: Rummagene, which extracts columns of genes from supplementary tables. Genes are given as human symbols even where the study used another organism, and not in the table's order.

Column: v1.xml-Table_2-Gene; v1.xml-Table_3-Gene
Genes (5): ADIPOQ IGF1 LEPR PIK3CA TSC1
